Paper: PMC5583163
Gene lists read by software from the paper's tables and supplementary files (Rummagene). Names were converted to human gene symbols, whatever the organism studied; row order is not kept.

Column: fnmol-10-00272.nxml--Gene
Caption: the T0 values in samples from patients who showed a poor clinical response (Table **5**)  Proteins present at different concentrations in plasma associated with non-response to treatment with antidepressants after 6 weeksPLD3PCDHGA3BABAM1PCF11NRIP1SERPINA10FN1TNNPPFIBP1CHEK1HAUS8NLRC4CSPP1ACTN1TLN1PRG4SHBGATRNFGBFGAMST1FGGCRPHGFACITIH3A2MB2MEPB41L3APOBNUP62RPH3ATIGD1CSE1LNBNMIA2GAL3ST2APAF1KAAG1ZC3H15AHNAKNRD1MACF1SPTAN1STK16CARD14MAST4
Genes (45): PPFIBP1, B2M, APAF1, APOB, NRIP1, MIA2, PCF11, ZC3H15, ACTN1, SHBG, NRDC, MACF1, MST1, AHNAK, SERPINA10, STK16, CHEK1, HAUS8, CRP, HGFAC, PCDHGA3, NUP62, ATRN, FN1, FGA, EPB41L3, ITIH3, CSE1L, RPH3A, TLN1, PLD3, TNN, BABAM1, NBN, FGB, PRG4, MAST4, TIGD1, CARD14, CSPP1, A2M, SPTAN1, GAL3ST2, FGG, NLRC4
